Gene lists read by software from the paper's tables and supplementary files (Rummagene). Names were converted to human gene symbols, whatever the organism studied; row order is not kept.

Genes (5): CYLD, ERBB4, ERBB2, ERBB3, EGFR
Column: 40164_2025_620_MOESM1_ESM.docx-1-Gene

Paper: PMC11866804
